Paper: PMC5802164
Gene lists read by software from the paper's tables and supplementary files (Rummagene). Names were converted to human gene symbols, whatever the organism studied; row order is not kept.

Column: mmr-17-03-3591.nxml--Node1
Caption: score >0.4. The top 15 significant interactions with highest combined score are presented in **Table I**  Top 15 significant interactions experimentally validated with highest combined scoreRPL7RPS23RPL14RPL13USP18RPS4Y1RPL22HIST1H2BD
Genes (8): RPS23, RPL22, RPL14, RPL13, RPL23A, ISG15, RPL7, H2AC6

Column: mmr-17-03-3591.nxml--Node2
Genes (8): RPS23, RPL14, RPL22, USP18, RPL13, RPL7, RPS4Y1, H2BC5
